Paper: PMC8209579
Source: Rummagene, which extracts columns of genes from supplementary tables. Genes are given as human symbols even where the study used another organism, and not in the table's order.

Column: CAM4-10-3997-s001.xls-DS1-Unnamed_0; CAM4-10-3997-s001.xls-DS4-Unnamed_0
Caption: RNAseq data set distinguished the ER from the other subtypes (Figure 2A and Table **S3**)  Table S3  Click here for additional data file
Genes (32): TNS1, RAG1, TMCC1, TCFL5, ENPP4, MRTFB, FBN2, GBA3, ABHD3, POU2AF1, HAP1, EPN2, PTPRK, DRAM1, ABHD10, KCNN1, DSC3, ADGRA3, ARHGEF4, EPOR, TSPYL5, TRANK1, FHIT, CBFA2T3, FYB1, RASA4, CIAO3, CLIC5, ABCG2, TUSC3, LBH, WBP1L

Column: CAM4-10-3997-s001.xls-DS2-Unnamed_0; CAM4-10-3997-s001.xls-DS3-Unnamed_0; CAM4-10-3997-s001.xls-DS5-Unnamed_0; CAM4-10-3997-s001.xls-DS6-Unnamed_0
Caption: RNAseq data set distinguished the ER from the other subtypes (Figure 2A and Table **S3**)  Table S3  Click here for additional data file
Genes (33): ABCG2, DRAM1, DSC3, FBN2, ENPP4, CLIC5, HAP1, RAG1, TMCC1, TUSC3, ABHD10, RAG2, PTPRK, TNS1, FYB1, WBP1L, EPN2, FHIT, EPOR, MRTFB, POU2AF1, TCFL5, CBFA2T3, KCNN1, LBH, CIAO3, TRANK1, ARHGEF4, RASA4, ABHD3, TSPYL5, GBA3, ADGRA3

Column: CAM4-10-3997-s001.xls-DS7-Unnamed_0
Caption: RNAseq data set distinguished the ER from the other subtypes (Figure 2A and Table **S3**)  Table S3  Click here for additional data file
Genes (31): ABHD10, KCNN1, ABHD3, ABCG2, TRANK1, EPN2, LBH, TNS1, TMCC1, PTPRK, CIAO3, FHIT, RASA4, RAG1, CBFA2T3, DSC3, HAP1, EPOR, ENPP4, RAG2, MRTFB, FBN2, TCFL5, CLIC5, FYB1, ARHGEF4, DRAM1, TUSC3, ADGRA3, POU2AF1, TSPYL5
